Paper: PMC13772343 (part 2 of 5)
Source: Rummagene, which extracts columns of genes from supplementary tables. Genes are given as human symbols even where the study used another organism, and not in the table's order.

Column: 13059_2026_4247_MOESM2_ESM.xlsx-Table_S12-Table_S12_Candidate_genes_under_recent_positive_selection_in_PTS; 13059_2026_4247_MOESM2_ESM.xlsx-Table_S66-Table_S66_Candidate_genes_under_recent_positive_selection_in_PTS_that_overlap_with_previous_studies
Genes (1651): PCBD1, EIF4G3, ARHGAP10, WASF1, AMPH, LDLRAD4, ELF1, CFAP45, STARD5, CCDC175, SORBS1, CTH, CTNNA3, PITPNC1, R3HDM1, CHRDL2, TAOK1, OR14J1, H2BC4, C7, PKIA, ZRANB1, MOV10L1, CLINT1, NMBR, NFS1, BTBD9, LGALS8, PDE9A, RGS7, NOCT, IMPA2, HHAT, ERC1, SCD5, VAV2, SPRED1, ZNF528, TTLL8, KCNK17, ADORA2B, CPD, LPAR1, ARRDC2, CCP110, DNER, SNRNP70, SLC16A4, HCN1, KIF6, RHOBTB1, PLOD3, TMEM170A, NGB, TRPM6, CAP2, TMEM163, AKIRIN1, IRAG2, AMBP, LRPAP1, SSBP3, HERC1, RASA3, POC1B, TRIM44, IGSF3, RP1L1, TP53INP2, LASP1, MYO3B, GABBR2, ZNF736, TF, GVQW3, MTIF2, PAFAH2, DOK5, MORF4L1, FOXO3, SND1, TSPEAR, CYP7B1, C17orf58, DLGAP2, VPS53, FLG2, FAM117B, CEP250, PARP16, PDGFA, NCOR2, ABLIM1, DAB2IP, C9orf153, PLD5, ZMYND11, LRMDA, TMEM52B, COPA, EFHC1, SMYD3, SLFN14, RALYL, DOCK8, DPYD, TRERF1, KIAA0825, CFAP95, KLHL42, ARMC9, MMP25, CREB3L1, SPSB4, C19orf38, SLC44A5, LRRFIP1, OR5V1, DNAH14, CLYBL, TLK2, DHX30, HDLBP, DIP2C, SCAMP5, ADCY2, SMARCA2, ZNF385C, TBC1D1, SLC5A8, KLRF1, PMM1, ACBD6, TRMT10B, ARL15, CNOT6, ZNF10, FBXO8, GLB1, MAP3K5, NEBL, ACTRT2, ARID1B, GBGT1, ANXA4, CDC14A, CHCHD3, SRPK2, BPTF, PRKCZ, ANKFY1, CIPC, FAT3, USH2A, CNIH4, EPB41L2, RBX1, GCC2, GFRAL, ERC2, HEPHL1, CUL5, GSS, NELL1, MANSC1, ID3, CACNA1I, IL18R1, AGR2, FBXL17, AIMP1, PAH, NLGN1, JAKMIP1, MEGF8, NLRP14, MMP26, KCNMA1, RAP1GDS1, LHCGR, NUP35, TUBGCP6, DGKZ, BNC2, PRKAR1B, TCAF2, LRP1B, TESK2, AK7, GRM7, STXBP3, ACAP2, CDKAL1, CHST15, PARP1, MINDY4B, TRPC3, CDH4, AHCYL1, CTBP1, OPA3, TM4SF4, SIX6, GDE1, ROR1, TBCA, MAST1, MCFD2, NCKAP5, TSLP, APP, DCBLD2, NUAK1, PRTG, PPM1E, PIP4K2A, EML6, RBM19, CDK6, SEL1L3, MALRD1, SNED1, SUN1, PIGT, ASIC2, XPO4, F13A1, FBN3, PRKAA1, ZFP41, UBR3, BCL2L11, PKD2, CREBBP, ADAMTS20, CCDC149, VPS13B, ATP1B1, MEGF6, INO80, KCNK13, SUGT1, ESPL1, PRMT7, SPIDR, TLK1, PANX1, BBS9, TNFSF14, PPM1A, PMS2, ABCA6, STYXL1, CACNG8, PPP1R14A, EXOC2, KIZ, OR2B2, PTPRN2, FAM110B, PDE4C, PPARG, DCAF8, GLI1, SNX3, TSPAN18, NR0B2, SLC25A26, MICU3, NWD2, NLRC5, TRAPPC9, B4GALNT3, DHX32, RNF220, SERINC1, SCRIB, MAST2, SPTSSA, YBX1, PCSK5, SLC25A17, CLPX, SPINDOC, PLCE1, POU2F2, STAU2, GATA3, SAFB2, OSMR, ARHGAP12, LMF1, RFX3, ASCC3, MAML3, XIRP2, UNC13C, PKP2, IKZF2, FOXN3, COXFA4L3, BCL7A, MYO9B, WASHC4, WDR70, TSPAN2, COL6A5, UVRAG, UBN1, DIPK1A, PBX4, MTHFD1L, MGAT5, DBR1, AOPEP, DZIP1L, AKAP10, SNPH, KCNT2, VPS33B, WHRN, RNF38, RFWD3, GBE1, RPF2, CCT6B, PDZRN3, PTPRM, TMEM26, TMEM253, GRXCR1, ATRN, GMDS, HSF2BP, NCOA6, SDCCAG8, EYS, OCA2, RAE1, PAN3, GPC5, DCAF5, HSD17B11, LHFPL3, SLC24A3, IL18RAP, H4C11, IARS1, KCNN1, FGFBP3, LAMC1, MFAP3L, SOS1, REV3L, PALS1, UTP4, MYO10, UPF3A, HNRNPD, ZNF738, ZBTB41, FBXW4, ZNF827, IL1R1, FANCC, DTNBP1, COG8, DUOX2, NRG1, UBE2Q2, LAMA1, ATG5, PTPRQ, MLKL, FNBP1L, ARHGAP40, MEIS1, ATIC, THBS3, EXOC6, ZNF831, RNMT, PTPN9, ICA1, FGF12, PPM1H, ENTPD4, TNRC6B, ADD3, ADGRB3, PTPRR, DEPDC5, SOS2, HIVEP3, RRP12, FGFR2, OPCML, MED9, PYGO1, CNOT4, BNIP1, GLS, RIC1, COMMD10, DPAGT1, SIPA1L3, TRIQK, ZNF679, KHDRBS2, ZC3H11A, SLC2A12, COLEC12, ANKRD13A, EBF2, ELF2, STOX2, CPNE4, CD300A, GNA14, ITSN2, BTRC, PSTPIP2, KCNC2, PLGRKT, SYT14, CCSER1, EYA2, TFDP1, CARM1, LRIG3, MTA1, CHAMP1, EEA1, COL28A1, MED24, EPB41, GRM3, HTT, TMEM231, SLC7A1, KDF1, YIF1B, ALG10B, BRIP1, SLC13A2, CAMTA1, PREP, LAMP3, CFAP20DC, ABCA13, TCF12, CD58, SHMT1, CAPN2, TIRAP, RAD50, TRIM71, TMEM63A, DGKB, FA2H, ATPAF2, TPM4, ZNF627, GLP1R, UBASH3A, RAB35, MED20, SLC35F1, MYO18A, ARHGAP26, CADM2, ATP2B2, KCNH1, GDF5, BCAS3, TMPRSS7, ACTR3, NTN4, GALNT18, KNL1, KIAA0232, EIF4H, AUTS2, TMEM170B, HSPA4L, CCDC57, BCL2L13, SLCO3A1, PPARGC1A, TEC, CREB5, PDE7B, PSTPIP1, PIP5K1B, CLDN10, SRGAP3, OR5C1, HRH2, TATDN2, PCP4, LRRC4C, RAVER2, RAPGEF2, MCAT, IL7, GAS7, CADM4, GRID2, FRMD6, LHFPL6, SEMA3A, IARS2, TEF, CBL, TTC19, TP73, NR3C1, PLSCR2, TMCO4, DPH6, TMEM178B, SETBP1, PDZRN4, CD34, SLC6A5, FAF1, ANKS4B, TADA1, SNTG2, RIMS1, CLECL1, SNCA, FMN2, RNF157, ZNF493, UTRN, SRRM3, TRIM46, KATNAL2, TXNDC11, LRRC7, ARHGEF17, DDI2, ITPA, HECTD4, LRRFIP2, NRG3, SNX8, ADGRL4, CKAP2L, DLX4, SCML4, SPTLC3, RIMBP2, ZNF804A, IL21R, ITPR1, SENP6, ESRP2, RIN2, TIAM1, ALAD, RPH3A, BLTP1, ASAP2, SEC63, CUEDC1, FAM193A, LRRC28, MSH2, BRINP1, HDAC5, BTN3A3, COL18A1, STYK1, RPL21, ZNF778, VWA3B, FRMPD1, PLEKHG7, GLG1, MUC1, ZNF500, LCORL, GFOD2, ANKRD26, RNF150, CA10, SLIT3, CYP51A1, CABP5, DEPTOR, PTP4A3, RNF4, OR10G8, CPSF6, RTN4RL1, PTPRG, LRRC31, TM9SF2, PHACTR1, MROH1, SLC5A12, SPINT2, RALA, RBMS2, DNAH12, ATF7IP, MAN1C1, PCP4L1, MAPRE1, NLRP2, ZBTB44, ZNF879, XPO6, PFKFB3, RANBP17, IFT54, RUFY2, CD22, HNRNPH3, MAST4, LRRD1, SAMD12, RUNX1T1, ERVV-1, CFAP92, DCUN1D4, SLCO4C1, COL25A1, FGF9, ZFYVE28, TMEM63C, ZNF699, KRT16, DNAH7, POU6F2, STK32B, TMC7, PIGV, NDFIP1, VPS13D, IQCN, BRPF3, EMP3, DNAH3, GREM1, ARHGEF10, STN1, ABCC8, PRKAG2, SETD2, QTMAN, BPIFB2, ASTN2, POC5, DPM3, SETDB2, USP37, MAML2, PAX5, VRK2, CACNB2, CYP3A43, RPS6KC1, PDE11A, SAMD3, RABL6, KLRG2, SLC35F6, ARHGEF4, TIAL1, PATL2, EML1, SMARCD3, ST6GALNAC3, ANO5, C12orf42, SPAG4, TMC2, HPGD, SIRT4, SLIT2, PSMA1, CTXND1, NRROS, BCCIP, RASL12, FAIM2, SEPTIN9, PLS1, TSHZ2, FZD3, LIPK, CEP85L, PLOD2, CAMK1D, YARS1, ZC3H11D, TMEM123, NPFFR2, COG5, DIP2B, TTC39C, CDKL4, GPATCH2, SNAP91, RAB11FIP3, TOP1MT, SLC39A11, ELMO1, PIGS, ANKRD13B, PADI1, DLEC1, RPGRIP1, FDFT1, THSD7A, RNF111, PCDH9, PID1, JAKMIP3, APBB2, TCERG1L, NALF1, RNF115, KCTD6, CRTC2, SART3, CDON, GALNT11, SPG11, GSG1L, APBA2, AFAP1, MSI2, SH3TC2, TXNRD1, OR12D1, CD6, FRY, SHC1, LRP11, HAO1, MMAA, PCSK6, ADGRL2, MGAT1, TBCK, SUGCT, SMCR8, BRD3, XRCC6, GUCA1C, MIDEAS, MAD1L1, ZFHX4, ZBP1, AGRN, TRIM37, WDR53, LBR, FGD6, SEMA5B, ANXA7, ALK, MMEL1, PPP1R9A, CAPN7, ULK2, SERGEF, ZNF148, WWC1, MICU1, GPHB5, ROBO2, EXOG, ABCG1, LNPEP, PUS7L, SLC12A8, KCTD3, ELK3, NME7, SCMH1, AFTPH, GPRIN3, PXDNL, FMNL2, CCDC187, CPS1, MYD88, LARGE1, SYNJ1, SLC47A1, SPTSSB, VTA1, CRTAP, NCAM2, SDHC, KIAA0513, LRRN4CL, IQSEC1, PALLD, NAB1, PIWIL3, C14orf132, IL34, ARHGEF28, AEBP2, TLE6, FAM227A, TXNDC2, COBLL1, ST3GAL2, GLIS1, C12orf75, TNR, PSMA2, KHDRBS3, JPH3, SHB, ACSBG2, TYW1B, FAM3D, SULT1B1, PRR16, AKAP6, DDX19A, WARS1, ADD2, SUN5, GLT1D1, SYN3, SH2D4A, PSMD14, KCNU1, CAPRIN2, DTD1, CDH10, CCDC102B, AP2A2, SLC18A1, IFT43, CUX1, STK32C, PLXNA2, CENPW, GLYR1, MRTFA, MNAT1, KLHL1, PSTK, HERC2, ZNF462, ABLIM3, KLHL33, EBF1, PARD3B, RANBP2, GREB1L, PI4KA, CARD10, SF3B3, EPB41L4B, ZMYM2, ZNF268, DNAH11, CNGB3, CHRM3, COL14A1, PTPRE, GNL2, RAB6A, MGAT4A, STAMBPL1, PPFIA2, IFT57, NR1D2, TRIP13, LMO7, CROCC2, AHDC1, JAK1, SEMA4F, HDHD2, TSPAN14, FAM53A, SNTG1, NFATC3, RHOF, IGSF11, COG4, LINGO2, TNFSF8, NUDC, ENTREP2, SEC23A, TBC1D10A, GLYATL1, SVOP, ITPR2, FAM13A, DLG5, JKAMP, CLGN, CADPS, GTF3A, SDHA, PIK3R6, ZNF804B, CNMD, CYFIP1, MAP2, SLC15A1, SCP2, SF3A1, ATP13A3, HELQ, TMEM232, ESYT2, PCDH15, CFAP77, CD244, NR4A1, CYTH3, IQCM, NFIA, PTPRO, PRUNE2, TMED6, CACNA2D1, KRIT1, USP36, DDHD1, LARP4B, ZNF383, TRPM4, KIF18B, STXBP5L, USP3, FGD4, CRYBG1, ABL2, KCNAB1, PDE8B, RPS6KA5, PHKB, PKLR, NGEF, WNK1, ALDH9A1, DPP10, XKR4, PLXDC2, GUCY2C, ZFP69B, CDK5RAP2, ETV6, FBF1, TSPOAP1, XPR1, FCSK, SHARPIN, KANK3, PCDH7, ADSS2, EPHB1, SPATA13, PHOSPHO2-KLHL23, ZNRF1, MYOM2, SYNE2, SP1, ATRNL1, TSPAN5, ITIH5, TTC29, RALGAPA1, TPD52, GABRB1, RASEF, JRK, MIMS1, SLCO1B3-SLCO1B7, PHF21A, AGAP1, KIAA1217, KCNQ1, SCG3, TMEM219, SGPL1, CACNA1C, EVI5, TBC1D20, RERG, CAMKMT, ERBB4, TRMT9B, DYSF, MICU2, NELL2, KDM4C, ATXN7, TRIM16, BEND3, CRIPT, GREM2, ADAMTS12, LAMB1, RB1CC1, DAAM1, EIF2AK4, CCNYL1, KIAA1671, PAG1, CPT2, ELMOD1, C10orf90, NACC2, PTPRD, TBC1D8, PDZD2, NDRG2, TBC1D26, NHLRC3, PTPN12, SERPINF2, TSC1, SCNN1B, TGFBR3, PIGL, XXYLT1, MAP3K20, DNAH10, HAS3, ANO4, LRG1, CNTN5, C2CD3, INPP4B, NCOA3, RAB2A, CHST11, AGBL1, CRYM, LRIG1, PIGU, DOCK1, DACH1, VSIG8, EPHA6, CFAP52, AARS1, NFILZ, KRT17, PDE10A, PXDN, FBXW7, KMT2A, DAB1, FLI1, DLGAP3, TMPRSS15, SRP54, ASH1L, NSUN6, SCN8A, CSMD2, EXT1, ATF6, FPR3, GABRG3, ZNF250, LRRK1, RBPMS, ITGA11, PLCXD3, SBNO1, SHPRH, MUC12, NOX4, ZFHX3, RBFOX3, NAALADL2, LRRIQ1, IL1RAP, FYTTD1, SNX27, C8orf44-SGK3, ATAD5, ANKIB1, ABO, SBF2, IKZF1, LRFN5, TNPO3, MPP7, TACC1, COL24A1, HIPK1, RP1, HNF4G, GTF2A1, ZNF559, MESD, NYAP2, B4GALT7, COQ5, AK8, TSNARE1, THBS4, CNIH3, SLC38A6, DNAI7, ADAMTS16, ACAD9, FGD3, PPIP5K1, SULT1C3, PGAP3, GRK3, MCCC1, SREBF2, RANBP10, SGSM3, HAUS3, NSMCE2, PTH2R, CNTN6, ELP3, GALNT2, SPON2, SUMF1, PPFIBP2, ZNF7, SMG6, SRSF11, STON1-GTF2A1L, THAP4, PIAS1, STK3, INPP5D, MECR, NEDD4, LPP, CACNG3, TMEM233, CRADD, TENM3, SIRAL2, GINS4, ZNF701, MRPL48, SMG5, AMN1, CMIP, GAD2, SLC51B, BPNT1, CTDSPL, HS3ST4, CARD6, IGDCC4, CPNE5, KY, RPAP1, L3HYPDH, RUNX1, B4GALT1, MEF2C, DSCAML1, SAMD4A, IRAK2, ADGRG7, ABHD12B, MED12L, MERTK, ARHGEF40, RSPO2, MAGI2, KCNE2, ITGB5, PTBP3, ZMYM1, ALKBH8, WWOX, PRKCA, SLC25A40, SLC24A2, FAM107B, UBXN7, VSTM4, SLC35F4, STK33, EIF4E3, SYNPO, TBCD, C8orf34, EPB41L5, RHEX, GFOD1, EDIL3, GFI1B, PLEKHA2, SLC19A3, DLG2, SULF1, FNDC3B, PBLD, TET3, TTC39B, BRDT, MARCHF11, PDZD7, PRKG1, TMEM132C, FYCO1, PRKDC, ACOX2, PSME4, RAP1B, KCNH8, ANKAR, AOX1, KALRN, AGGF1, POLR3E, DTNA, PIEZO2, CTNND2, SLC10A7, SLC27A2, PSD2, NTM, SLC26A11, OR12D2, ARHGAP44, SH2B3, IGFBP7, SRCIN1, PIK3C2G, FAM135B, PTPN14, CD300LG, RAB3C, ATP10A, PDE4D, BICD1, ULK4, MUC17, ZNF215, CTNS, SEPTIN8, DLGAP4, CFHR2, SAE1, PTPRT, MYL1, MAPKBP1, PGR, LGR6, SV2C, SPATS2L, DHX8, MYT1L, RSRP1, ZNF680, ASTN1, EXOC6B, DCDC2, DBF4B, MYO3A, FRYL, GABARAPL2, PATJ, GRHL2, KAT2B, PIKFYVE, CNBD1, PCTP, SLC2A13, CCDC7, TENM2, SPINT1, ADGRG5, STARD10, BMAL2, GDI2, RAD52, TMEM255B, NRXN1, DHX57, SLC71A2, ARSK, CALB2, ABTB3, SMLR1, CAND2, PRKN, PALM2AKAP2, GRB10, SGO1, TMC1, SLCO2A1, DPP6, PCCA, ANO3, NOL4, ZSWIM7, RTN4, UBE2V2, ZNF365, FILIP1, ABCB1, TMPRSS9, SLC6A16, NPR3, CDK14, DENND2B, ATP8A1, SGCD, CLEC4E, NUDCD3, IGF1R, ZFC3H1, GRIA1, HDAC9, GPATCH3, ARHGAP17, RPL37, TFCP2L1, WDR27, PINX1, FRMD4A, ETNK1, KIF23, CACNA1S, MAB21L3, WDR17, ARHGAP11A, GALNTL6, ESRRG, SIN3A, DPP4, MARK2, TOGARAM2, VPS4A, ZNF107, C18orf54, RHAG, APLP2, STIM1, ASB3, SPMIP2, PCGF5, AMBRA1, MAPDA, SNX1, SCOC, CCN4, CERS3, CD46, CSMD1, NAA11, SGK1, MOG, VAV1, CPLX2, TAB2, RCHY1, TOX3, FHIT, COL22A1, PTK2, SCAPER, KRTCAP2, ZFAT, KIF21B, PHACTR2, DMRT1, SDAD1, CERS6, CCDC73, FBXL3, AKR1D1, PSMB6, ATP6V1E2, EBF3, SMOC1, DNM3, LYPLA1, WIPF1, SEMG2, RTN3, LRRC4B, ACACB, KCTD16, AKAP9, SGCZ, CHD8, CDH13, SPRED2, DLGAP1, AKR1C3, SNTB2, VWC2L, ATG101, SPECC1, NSD1, ACADSB, TLL1, MDGA2, NDST3, CRPPA, TRPC7, NUP98, IMMP2L, EVL, SEC14L1, KCNIP4, USP24, CHST9, CMTM7, AP1M1, HSF1, CNTN4, ELOVL4, ABRAXAS1, SPTLC2, MYO1D, STX18, HECW1, LAMA3, SH3BP4, SLC9A9, TOP2B, LDB2, ARL9, SPMAP2L, SLC7A13, EP300, CA1, SSH2, GPN2, IQCH, ELP4, UNC80, SMAD2, TNS3, RGS8, RAD51B, THOP1, MORC3, DNAH8, WHAMM, RABGAP1L, POLR3F, KDSR, NRG2, TC2N, GPAT3, CENPP, MACROD2, KLHDC1, GPAT4, TG, N4BP2, PLEKHD1, PPFIA3, ETFA, RARB, PHF3, PDCD4, ZNF491, CFAP44, SPATS2, TMEM116, KTN1, OR2B6, CRMP1, BEGAIN, SLC4A10, FNBP1, FAM171A1, CRACDL, TACC3, SDK1, PRTFDC1, RNF130, IER3IP1, UPP2, APBB1IP, GTPBP10, SLC9D1, WIPI2, DLL4, CFAP70, ZDHHC18, MCOLN2, ZFP37, JMJD1C, KAZN, ADARB2, SKOR2, CLSTN2, PMP22, PLCB1, RSL1D1, ZNF219, CHL1, PADI3, NCOA1, PLEKHA5, CACNA2D3, GRM1, B3GALT1, NR6A1, NOL11, CTCF, CORIN, TSPAN8, CCDC91, TNFRSF8, CEP295, CHD2, TTC28, STOX1, ATXN1, MGAT4C, GNG11, ATL3, CNTN1, MRPS23, CR1L, UTS2B, PLAAT3, VPS8, ZNF585B, PRIM2, LRRC69, RABGAP1, NANS, BMPR1B, NCOR1, KPNA7, CSRNP3, GABRR2, EFCAB6, CEP70, ARHGAP30, ADA2, DNAJB6, TOM1L2, MLANA, RYR3, RORA, RNGTT, IPO11, PSMD1, CNTNAP2, PTDSS1, TYRO3, GET4, CASQ2, GOLM2, MECOM, RABGEF1, SLC25A48, ZCCHC14, NFIC, PTGFRN, TMEM117, ENOX1, RSRC1, IGSF10, RBFOX1, CDC42BPB, RGS12, BRAP, USH1C, TP53BP1, MEIKIN, LSAMP, NKAIN2, BMPR1A, BRINP2, CORO2A, CPEB1, GPR135, TXNRD3, MAP4K5, R3HCC1L, PPP1R14D, DCC, USP49, GPR37, SKAP2, PLCZ1, LAMA2, TMCO5A, KYNU, CTNNBL1, LRCH3, HECTD3, KCNQ3, STRN, DCHS2, ATF3, CTNNA2, FOXP1, ANKRD33B, GID4, TANGO6, PLAGL1, LRRC43, BCL2L14, RTN4R, ZBTB11, CELSR1, MYCBPAP, CAMK4, NRXN3, ATG7, SRSF1, LRRC8B, CHN2, EGLN3, TDRD10, CDH22, CDH6, CDH12, LONRF2, APOC3, STT3A, RUNX2, GPC6, KIF26B, TMEM132D, PCOLCE2, MSR1, C1QTNF9, OR52K1, ITFG1, REV1, LYAR, ADAR, FTO, CLDN16, KBTBD11, TUBGCP4

Column: 13059_2026_4247_MOESM2_ESM.xlsx-Table_S13-Table_S13_Candidate_genes_under_recent_positive_selection_in_PTT; 13059_2026_4247_MOESM2_ESM.xlsx-Table_S67-Table_S67_Candidate_genes_under_recent_positive_selection_in_PTT_that_overlap_with_previous_studies
Genes (1858): CR1L, OVCH2, XPR1, AP4S1, LYPLA1, PTPRN2, PSME4, KDM2A, PTER, LDLRAP1, GATAD2A, TNXB, CXCL13, ETV3, UGT2B17, ATP8A2, RPP40, DPAGT1, SAMD14, AMN1, FAM184A, SCIN, UBXN7, ZNF471, NDUFB8, DCHS2, CALCRL, CMTM7, MYO1B, ARIH1, ZFAND4, ARHGAP24, PRKAR2A, RASEF, UBE2D2, INPP4A, UGT3A2, UBC, CADPS2, EAPP, LRSAM1, P3H2, ROBO1, SLC8A3, TMEM182, RIOK1, GAPVD1, POM121C, PSMB8, MYO16, MMP26, CCDC97, PFKFB3, TOP6BL, MYOZ3, GRIA1, CUL4A, ZFAT, RBFOX1, LLGL2, POU2F2, RAD9B, CSGALNACT2, TOPAZ1, IMPG2, SLC9D1, LMNB2, SLC7A7, UNC5D, MROH1, ZNF500, CD46, PATJ, ERC1, ZCCHC24, DDI2, TFCP2, ASF1B, DGLUCY, WWC1, PTGER3, IGF2BP3, PLSCR2, DCC, CCDC15, CAP2, RYR2, TNR, WDFY3, EPM2AIP1, KCNK17, EVI5, DGKZ, DNAH12, FSIP1, FBN3, KLHL14, EPHB1, SYNJ2, PTP4A1, ERICH1, EPB41, CCDC57, C10orf90, IPO11, ZNF727, CFAP251, SH2D4A, NFE2L2, PPP3CB, SRRM3, MTCL1, SPAG16, HELLS, MUC12, PID1, ITGB8, NKAIN3, REV3L, MT4, LARS2, SPIRE1, MYO3B, BICD1, ARIH2, ZC3HC1, NOL10, TBC1D9, YAP1, VWC2, SMIM14, DPYSL2, PRKCE, ADAMTS7, PTH1R, EDIL3, ADAMTS20, POLH, ADAR, ERG, HMGCL, KIF26B, MAP7, SPMIP7, FREM2, AGFG1, UNC13C, WHAMM, RABGEF1, NUP205, CBLIF, PRR5L, IPPK, PDE8B, KMT2C, NFIA, PTPRT, MAPT, NAA11, JDP2, SLC25A48, KIF13A, SDHA, SLC39A11, PHF3, SEMA4F, NRROS, SPATA45, CPNE4, CA12, HOPX, SPATS2L, ZNF254, ANKS1B, AGBL1, TBC1D22A, CFAP70, SKA1, ARHGEF18, VPS52, GSG1L, FANCC, STK32B, LMO7, TFDP1, TTC23, MARCHF1, NR2F2, ARHGAP26, CARMIL1, NAV2, TET3, TTC7B, NUCB2, DIS3L2, UMODL1, SNX30, ZNF385C, CNTLN, SORBS3, TTLL5, RIMS1, MTUS1, CRMP1, BACE2, AP2B1, FGFR2, CARS2, GALNT18, HDAC9, DAB1, NMBR, GRIP1, TRIP12, MAN1C1, ORC2, DCDC2, XIRP2, PHTF2, SMCR8, LIX1, CFAP20DC, SLFN14, SPMIP2, SLC15A1, SLC2A13, ZNF814, LRIG3, POLR1H, SERINC1, PIK3CB, EPHA3, FHIT, TMEM45B, AKAP19, FAM135B, RALGAPA1, ASIC2, KRTAP9-7, RHBDL2, KCNH1, SYT1, LPP, MOK, FAF1, NEDD4L, FBXW4, STX3, ZNF827, MKRN2, SLC25A24, ATP2C1, PCED1B, ZSWIM6, GREB1L, SMCHD1, IL33, ALOX5AP, CAMK1D, TOM1L2, GXYLT2, COLEC12, SH3GL2, PCDH9, FAM234B, PIEZO2, ATP13A3, OR10G8, ARFGEF1, CUL5, NPHP1, ADISSP, MSI2, ATP9B, SVOP, MRPS27, NMT1, ATP6V0A4, IQSEC1, CFAP77, SMARCA5, NRXN1, WWOX, PKNOX1, CR1, FBXO38, EPB41L2, PCDH7, CSMD1, RBM4, NR6A1, NOL4L, DNAJC7, POU6F1, GPR75-ASB3, STXBP6, TAF6, LIG3, NECTIN2, PTTG1IP, GPC6, INPP5D, DLX3, ST6GALNAC3, SMTN, TP73, CNIH3, ATP6V0A1, NCKAP5, IARS1, HSF1, QTMAN, MLANA, ASTN1, LPAR1, ELOVL6, HTR2A, CDH4, RELL1, TM9SF2, CCSER1, TCEA3, SCN3A, SLC9A9, KLHDC4, USH2A, PDZD7, RABGAP1L, CENPW, ISG15, BBLN, SPAG1, NLRP13, VAV1, EML1, MEGF9, SHISA9, EFCAB6, PDXDC1, ZBTB41, ADIPOR2, DHX33, RBX1, GPC5, BTN3A3, ZNF808, CAPRIN2, EBF3, COL5A1, MACO1, CDKAL1, CEP70, TTC19, PDLIM5, CDC14A, ZNF76, LAMB2, COQ5, CAP1, ADGRG5, KLRF1, SLC9C1, ARHGAP18, DNAH7, ULK1, VMAC, HHAT, ACTR2, ATF7IP, LGR6, ALDH3A2, OTOGL, MAPRE1, LSM3, PTPMT1, DAAM1, C11orf65, HNRNPD, CHST11, LRRC43, DRC8, THADA, SMYD3, PITPNC1, MECOM, PBX3, RP1L1, PLPPR4, IL1RAP, ATXN2, ZFAND5, MET, PSMB6, ASXL3, SPTBN4, TLL1, PHF21A, NEK3, BCL2L11, TEX10, ARID2, C18orf54, SPOCK3, GARNL3, GPLD1, DCPH1, HCN1, NR4A1, PRTG, SCN8A, GLI1, LHPP, DYRK1A, PITPNM3, IGSF10, CPT2, MPRIP, C1QTNF9, EVC2, HS3ST2, CCDC62, ZC3H18, SHC4, LINGO2, WHR1, TOX, SPINK8, MICU1, ARPP21, FMO4, LRRFIP1, MAN2A2, ROR2, TPM3, SPATA6L, LRP4, AP1B1, CDKN3, IL36B, PRMT8, AKR1B1, PTPRM, SPRED2, TMTC4, FGF12, TMEM63A, CD9, SLC35D2, PDE8A, TRABD2B, GIGYF2, MGAM2, CLNK, HMG20A, PRSS12, PRRC2A, SRGAP2, UBFD1, IL40, PARD3, PDE9A, COMMD1, FBXO8, IKZF2, VMP1, SCUBE3, KALRN, NINJ2, ERC2, GDA, FLACC1, ACBD5, RGMA, MND1, HEATR1, DDX10, NTN4, ABCC2, STYXL1, ALMS1, HIPK4, PAG1, TMEM163, DPP6, CMIP, SPATA13, TBC1D5, FTO, AMPH, CACNA2D1, ATXN7, MYH15, TMCO5A, RUFY2, ABCA8, NSUN7, CHRM3, SEC31A, LGR5, NUP133, HMX1, CNBD1, BANK1, IKZF1, SLC24A3, SMG5, CNBD2, TSHZ1, LONRF2, TMEM134, BABAM2, HRC, ANKH, NYAP2, PIGX, LARP4B, ITPR2, FAM216A, EIF4ENIF1, CCDC13, AP2A2, FOXI2, TMEM38B, RAB31, BACH2, SHC1, GRIK2, NCOA1, PLEKHM3, SLCO1B3-SLCO1B7, ZNF644, PDGFD, TIAM1, SPOCK2, SOX6, UTS2B, XKR4, LUC7L3, ABCB10, AGA, ZNF585B, NCK2, ADORA2B, ABR, ARHGAP22, TMEM132D, BTG4, PIAS1, AFG1L, MARCHF8, COX20, SVIL, DMRTA2, ZNF804A, ZNF724, VGLL3, DMRT1, GPR141, EIF4E, XXYLT1, ADAMTS19, ILDR1, PTPRD, SORCS3, NSUN6, KAZN, ZFC3H1, TMEM39A, CARD10, RNF19A, TXNRD1, GDI2, NOX5, CCN4, DCAF6, ECT2L, EIF2B3, SCN7A, MBP, DDX60, TM4SF4, NEUROD1, THRAP3, H6PD, ZNF174, ZNF718, MAML3, RYR3, PRMT7, GPATCH2, ETV6, IQCB1, SRPK2, SAMD12, CD83, CSMD2, ADCY4, NDC1, USP24, PI4KB, ULK4, VPS13C, CHD8, TMEM181, IGFBP7, FMNL2, FAM227B, SLC35F4, CCDC187, SRD5A1, ATG5, AP1M1, PRIM2, HERC2, POLN, TCERG1L, RHOBTB3, ZMIZ1, CORIN, UGT2B4, DPM3, SFI1, ANXA7, CAMTA1, MORF4L1, ASTN2, HS3ST4, SUN1, GPRIN3, RIMS2, TPK1, XYLT1, NEK10, SIRT3, SLC25A26, KCTD3, NIPBL, RANBP17, CCDC149, PDZRN3, TSC1, GBGT1, TLK2, VAPA, SERPINF2, MIB1, RAB3IP, WRN, DOCK1, HESX1, NPHP4, FAM178B, TSC22D2, PDCD4, SMYD1, ATG4C, ARHGAP21, CATSPERD, ADARB2, BSDC1, HIPK3, ZNF484, DHRS3, SAE1, ACOXL, SLCO4C1, FGF9, MRGPRX3, SPEF2, SNCA, COLGALT2, AGPS, PTPRH, STN1, MAPKBP1, TRAPPC12, ARHGAP42, PADI4, CCDC30, SEC22C, THSD4, BNIP5, ADCK1, DLGAP2, SMU1, BTRC, SH3RF3, PPM1E, ACTR3C, COPS8, PPP1R14C, CCNJL, TNN, CANT1, ENPP2, KCNA6, ZNF679, FNDC3A, CRLS1, GYPC, CACNA2D3, ANKRD45, MAP3K12, FRK, GRIN2A, VPS53, CNEP1R1, PLOD3, MMP2, GFOD2, MFHAS1, SCUBE2, SNX8, DTX1, DOP1B, SMG6, NR3C2, FDFT1, HSPA1B, DEAF1, TMEM131L, KHNYN, MELTF, FGD3, SLC26A1, POLR3E, APBA2, EIF4H, FYCO1, GALNT9, CHD5, KCNJ6, SMC1B, JHY, CYTH1, SLC2A5, KCNMA1, TUBGCP3, ALDH3A1, SNX24, MS4A10, SLC25A25, GFI1B, UROS, TRIM2, SYTL2, PLCB1, SLC5A1, RHOBTB1, THBS3, TLR6, CCT6B, PPM1L, AFAP1, SHOC1, COL18A1, SLC4A8, AHCYL1, CYSTM1, CNTN3, PCCA, SHH, TIAM2, MPC1, ZC3H11A, DNER, HOMER2, LYZL1, NELL1, ZNF121, NSF, SAFB2, LYST, ATXN7L1, TMC7, STX2, MTCL3, CNOT9, KIAA1217, ESR1, PLD1, TMEM178B, KLHL1, KYNU, RNGTT, DNAJC25-GNG10, BMPER, LRRC7, ARHGAP20, PEF1, SEL1L2, DBF4B, AGPAT1, BMPR1B, H4C11, MCCC1, TMTC1, MMS22L, BOLA3, CREB5, SV2B, PCDH15, NT5C2, EVL, CNN3, NSMCE2, ITPR1, DPEP1, TBC1D22B, TYW1, NEBL, PDCD6IP, UBR3, ALKBH5, C14orf132, CPD, NMT2, SHLD1, SRFBP1, CFAP61, ATE1, SFXN5, ZNF362, KRIT1, HLA-DMA, EDC3, PEX6, PAN3, MMAA, SLF2, PTPRG, TMEM52B, GTF2IRD1, DPY19L3, MCU, PHACTR2, IGF1R, KIAA0232, MYF6, EPHA6, ASB18, CACNA1A, SPART, APOB, PRKN, ZBTB20, COL23A1, CLDN10, INTS4, GRM3, NMI, TRIM24, MACROD2, TBC1D26, TENM2, MRPL21, HDAC11, GINS2, NCAM1, RTN4R, PHACTR3, FMO1, GRB2, ZNF804B, UCHL1, PGAP1, SLC23A2, SLC18A1, ARHGAP32, CERS3, ADAD2, SREK1IP1, SMARCAD1, KCNC2, WTIP, CBY2, MYT1, PSD2, YIPF3, DZIP1L, TDRD10, AKAP8L, ME3, NAA25, THRB, NREP, SLC17A6, ST18, SPSB4, GAB4, WDR4, CPT1A, TPD52, PALM2AKAP2, PHF19, XKR6, CRYL1, LRP8, CD6, RUNX2, PPM1H, TMT1A, KIAA0825, NEK11, PLA1A, ZNF331, TWNK, GID4, KCNIP4, MYO1E, VTA1, HYDIN, EPAS1, ABCD3, SND1, MYSM1, RASD2, EQTN, EPS15, CLASP1, CDH12, NME7, RBMS3, CELF4, MAGI2, DCTN6, RGS20, GLRX3, LPA, NCKAP1, ACTA2, FOXN3, UQCRFS1, TLE6, NCAM2, LRRC31, POLR3C, PSMA2, SLC4A4, SERAC1, WDR64, SLX4IP, EXOC2, DSCAM, ZNF25, STAU2, GRIN1, ASXL1, C12orf75, SEPTIN9, HSPA4L, MGAT1, RCC1, KNL1, TMEM26, IFT81, GALNT12, GOLGA8A, TRIM71, ZNF813, POC5, SLC5A11, ARK2N, SNX13, STK3, ATM, FAM20B, LCP1, MANF, MAN1A2, CAB39, TBC1D9B, ZNF347, ELOVL5, CSMD3, ZNF507, KLRG2, CLGN, GABBR2, COL4A1, THSD7B, NRXN3, TESK2, KIF23, TBC1D19, PAPPA2, MRGPRX4, PTPRC, ACVR1B, PIP5K1B, CSTPP1, KCNK13, PRDM11, ATG13, SEMA5A, TOP1, NRG3, SMIM31, SMAD9, NCOR2, SCG3, TCAF2, MCC, ADAM17, PDZRN4, CACNA1C, MOAP1, HK1, PIKFYVE, MYO1D, GRIK3, PSMA1, R3HDM1, DBNDD1, AMBRA1, CKAP2L, ITGA8, APH1B, AGBL2, KCNH5, MR1, ROR1, HECTD1, PPAT, ARHGEF3, GABRA5, FAM193A, PLXNA2, FYN, GRK3, DOK5, NDRG1, MEPCE, OR5C1, OTUD7B, FRMD1, EXOC6B, PHKB, TRAK2, FYB2, LGALSL, CTNNA1, C19orf12, MTSS1, MYO3A, DNAI7, MSMB, STIM1, ZNF521, TTC28, ADGRL2, LRRC69, NTM, PLEKHA5, OPRD1, TOGARAM2, USP4, ZC3H3, FUT9, PYGO1, MRPS15, SLC14A2, GMPS, INVS, IFNAR1, ESPL1, LMO1, RGS6, STAMBP, DNAH11, APOLD1, HELQ, MGAT5, KIAA2012, GALNT11, PTPN14, RAB3GAP2, GUCY1A2, TMEM119, TMEM132C, NANS, SPMAP2L, RGL1, MERTK, CSRNP3, HLA-DQB1, PCSK6, INPP5A, PARP6, ARHGAP44, ZNF79, TSHZ2, SCML4, OSBPL10, PDCD1LG2, FBXO45, VPS13B, ASCC2, TAMM41, ADGRL3, SP1, ZNF879, CEACAM3, SLC7A6, CELSR1, CYFIP1, CASP3, RPTOR, FAM13A, GNG11, ZMYND11, PRKAG2, ETNK1, GPHN, SERBP1, NXT1, RIMBP2, TADA2B, ARHGAP31, ZBTB11, NCOR1, ESRP2, CNTN5, GLYATL1, PC, ATF6, SPIDR, NRG1, COL14A1, FAM13C, PAWR, PTGFRN, CPXM2, EXTL2, TRIM23, IPMK, RSRC1, TLCD2, BBS12, PHF14, SNX9, ADAMTS12, CTSV, PCGF5, FAM3D, MTA3, SHC3, PDGFRL, RARB, GRID2, ALDH1A3, TMPRSS11A, CHODL, HERC4, SPON2, VEZF1, PTDSS1, TATDN2, KLK2, PLCZ1, ATP2B2, EIPR1, C8orf34, KCTD2, PNO1, AUTS2, GFOD1, RTN1, SLIT3, GLG1, SEC63, PIGL, RNF157, CTNND2, IQCM, ABHD6, PPP4R1, RANBP10, IMMP2L, LDLRAD3, ZFHX4, LRMDA, MANSC1, KLF12, LDLRAD4, PARP8, COXFA4L3, NEGR1, ZNF680, GNA14, PAH, RNF150, PPFIBP2, RAB8B, USP32, PELI2, MED12L, PCP4, SIPA1L3, MAP3K9, PDE5A, COL19A1, RETREG3, N4BP2, CUX1, STAM2, CCDC171, CDH22, GPR37, BBS1, CCR4, GREM2, ILF3, LATS2, CNBP, MRPL35, GALNT17, TMPRSS15, AMPD1, INPP5F, SIAH3, FOXP1, PLD5, SFXN1, HIVEP2, SYNPO, CD22, ATL2, WDPCP, FBF1, MED1, NEK1, ANO2, CRACDL, SULF1, CLOCK, LRP1B, COL22A1, ACTR6, CCDC178, PXDNL, ADGRG7, SORBS2, DRGX, CCDC138, AASS, BFSP1, HSD17B11, ST3GAL4, KHDRBS3, MACC1, RAE1, QRICH1, AGRN, SLC2A12, RBFOX3, MUC17, GLIS1, PSIP1, SCAMP5, SOS2, LRRC4C, TBC1D1, MED24, STRN, IKZF3, PCSK2, CLYBL, CDH18, TUBGCP4, AGO2, EPB41L1, CNTNAP5, ABTB3, MAPDA, TSPAN9, ALKAL1, ARMC9, ADGRG1, CDS2, NFIC, PLXNC1, BNC2, INPP4B, TMEM95, B3GALNT2, PRPF18, FNBP4, TMC5, DNAH5, ZNF383, WDR91, SERPINB6, SNTB2, PARD3B, SLCO1C1, PMM2, KCNH8, MEIKIN, ROBO2, TAOK1, ACTN2, UBR2, DCP2, SINHCAF, OPCML, NRCAM, COL4A2, UVRAG, ZSWIM7, KIF20B, ABCB4, ABLIM1, FAM120AOS, BCL7A, LAMB1, APBB2, RERG, ARID1B, TMEM209, DIP2B, STIM2, SLFN12L, UNC13B, MALRD1, PRKDC, TRAPPC9, TMEM61, ATP6V1E2, AKAP6, SMARCC1, AMBP, RIN2, COLEC11, SMLR1, MLXIP, NUP37, USP25, DNHD1, MAP4, DMC1, IL34, WDR70, GALNT2, LRIG1, DTL, SLC33A1, TMEM156, LAMA2, NSRP1, TLN2, CRB1, TEX36, DIPK1A, AQP10, BRMS1L, CSGALNACT1, DDX6, TUB, DMXL2, SUMO1, NKAIN2, SLC35F1, APP, ELMO1, DLC1, HTATIP2, LIMK2, GVQW3, IL6, JAK1, BTN1A1, CFAP299, IQCN, GRM1, LRRFIP2, TSPAN2, TACC2, CLDN16, ABRAXAS1, CPLANE1, RUNDC3A, NHEJ1, RAD54L2, NOL4, ZNF469, PBRM1, IYD, PKD2, CLSTN2, MTARC1, FKBP5, XCR1, ZNF778, CPNE5, AGGF1, MAPK14, CDH13, CAMKMT, FGF14, CENPP, SLC5A8, ASB3, PHACTR1, KIF5A, NFIB, PLAGL1, RMDN2, DYNC2H1, TANC2, UBE2B, NSD1, POLR2C, ARHGEF28, AOPEP, PDE4D, GSN, CTNNA2, NLGN1, NACC2, ATRNL1, CNKSR3, BPIFB2, ESYT3, B3GALT1, SLMAP, AGMO, DGKI, ADGRB3, ST6GAL1, PCMTD1, PPFIA3, PDE1C, INSC, NEK5, CNTNAP4, ASAP2, ALX4, XRN2, MEIS1, KBTBD11, COBLL1, QTGAL, SH3BP2, GRIK4, DPF3, DOCK2, PRX, SVOPL, DIP2C, TMEM212, DLG2, ANKRD44, ATPAF1, SCNN1G, CALN1, PDLIM4, PLEKHH2, PAK2, CCDC141, CLPX, ABI2, MTUS2, KIF15, PROK2, SYCP2L, CHL1, MYO10, SRGAP3, MYB, ATP11B, PSTK, PLS1, CSPP1, ZBTB21, SPATS2, PKD2L2, CD34, SCOC, GALNT1, FAM53A, CSNK1G1, SORCS1, CPNE8, UGT2B7, DST, CPAMD8, ARL15, MIMS1, PURG, DCLK2, RAD51B, CEP85L, CYP39A1, RORA, ITGB1, OLFM3, ID3, GTF3A, PDZD2, PXMP4, ENOX1, VWA3B, ZNF248, NDST3, RSL1D1, CEP162, IFT57, SHB, ARNT2, GRM7, CES5A, MYL1, CEP350, EHBP1, RAB37, RBFOX2, CACNB2, ZNF597, SOX5, TAFA1, SH3BP4, PTK2B, CFAP92, SUGCT, PDLIM2, ST3GAL2, SIN3A, SLCO6A1, DNAH14, IQCH, KHDRBS2, CXCL6, KAT2B, DCAF1, TBC1D10A, CTNNA3, LAMC1, DOCK9, NAV3, SLC47A1, TNRC6B, MYLK4, PKNOX2, ERVV-1, H2BC10, WT1, CD38, STARD6, ERBB4, WWC2, SRP54, DISP1, CFAP52, RAB3B, MGAT4C, GALNT15, SGCZ, ELAVL2, MRPL1, PCOLCE2, RCSD1, NSD3, TPTE2, CDYL2, SCP2, MAN2A1, ULK2, APBB1IP, CALD1, SARDH, EIF2AK2, TTC29, MAML2, ARMC10, MYO9B, TEF, TNRC6A, FLT1, ACSS3, CNTNAP2, MTHFD1L, KIRREL3, CADPS, B4GALNT2, NRG4, ARRDC4, NGEF, GABRA4, C20orf202, HNRNPC, GLRA3, POU2AF1, LMF1, FBLN2, SUN5, FOXRED1, ALK, JAK2, ZNF776, CRYBG1, RAB21, GLIS3, EFCAB8, KDM4C, ZHX2, ABCA13, DLEC1, POFUT1, HECW2, RALYL, F13A1, RPL21, EEF2K, STXBP3, HNRNPF, USP45, SHPRH, VPS54, ERCC6, COL25A1, ANO1, ZNF536, LRRIQ1, ZNF620, SNTG2, HPSE2, SEH1L, PCBP2, PRKCA, TSKS, RBPMS, ARL6IP6, ZNF462, SLC44A5, COMMD10, PHF21B, BRCA1, ACAD9, PHLPP1, HECTD4, HEPHL1, TUSC3, JMJD1C, ENTREP2, AGAP1, PRKG1, RPH3A, LMNTD1, DCAF5, GTPBP10, MBD4, DGKB, ADAM32, NPAS3, SULF2, FNBP1, IFT25, BRAF, ARMH3, TYR, ZMYM2, TAP2, LMX1A, GLT8D1, ADD2, PCLO, FAM20A, CREB3L1, L3MBTL3, ZNF7, RHOA, ATRN, REEP1, LSAMP, SF3A1, RNF144B, BMPR1A, AIG1, RGS7, MYT1L, KARS1, ACAP2, KCNU1, ANO10, WDTC1, NCOA4, SLC6A5, ARHGEF4, TXNDC2, MAGI1, MDGA2, PLCH1, LRP6, LARP4, TMEM213, MRPS23, LRRC8B, GRM4, PAQR5, ATXN1, YBX1, RASSF5, PROS1, MLH1, UPP2, HDAC1, LUC7L, CDH19, R3HCC1L, NWD2, ZNF701, CLECL1, AGBL4, FARS2, SMARCD3, PAICS, TLE4, HS6ST3, IGSF11, GPNMB, SLCO2A1, GNAQ, MINDY4B, RIPPLY3, HOMER1, EPB41L3, PLXNA4, TMEM123, TMED3, ATP10B, MAP3K2, ITPR3, TESMIN, GNL2, EXT1, ASH1L, SLCO3A1, DHX57, NEURL2, ANKIB1, SLC36A4, TRIP11, PMP22, GIT1, SFMBT2, PDE11A, RTN4RL1, ANKRD17, TMEM239, PTPRK, RNF38, EXOSC2, TMCO4, PPP6R2, TC2N, MAVS, NUP153, RAB39A, DLGAP1, TLK1, ZFYVE28, SNAP47, SNX1, FYTTD1, PLCXD3, LIMA1, YARS1, ZFYVE16, RPA1, RSRP1, STX18, ARHGEF10, WFDC11, CBFA2T2, HLA-DMB, CYP19A1, ADK, ADAM18, FARP2, MTHFD1, ZNF681, RABL6, MAD1L1, ABL2, DPP10, PLCL2, MINAR1, JAKMIP1, CADM4, ABCC4, IFNA8, DOCK3, PBLD, MOXD1, CACNA2D4, MOSMO, NELL2, GRIK1, ZNF567, MB21D2, TSNARE1, ABCA9, CYP4F8, DTNBP1, SRGAP1, ANO4, SWAP70, CCDC7, RAP1B, SLC1A2, RBM43, HLA-DPA1, SHISA5, ST7, NRP2, UBD, MARCHF11, ARHGAP17, PPP2R2B, ABCA12, NAB1, GAS7, STXBP5L, MTO1, PDHX, ZRANB1, LRCH3, CCDC85A, CTBP1, TMEM41A, EBPL, LHFPL3, TSPEAR, NFATC3, NRG2, CDK6, ZSCAN21, PPP2R2D, AKAP13, STYK1, DRC9, PPP1R9A, TPRG1, SPOCK1, SNX3, SV2C, USP43, GPATCH2L, HIVEP3, USP47, KCNK2, RNF115, PALLD, GRIK5, BIRC3, SUGT1, TEX15
